Paper: PMC10187430
Source: Rummagene, which extracts columns of genes from supplementary tables. Genes are given as human symbols even where the study used another organism, and not in the table's order.

Column: nihpp-rs2814022v1.nxml--Exo-Protein
Caption: 20. We found that these markers had AUCs ranging from 0.85–0.98 (Fig. 5c & **Table 1**)  Statistical analysis for each exo-protein marker including the most sensitive linear marker combination of IGSF8 and ITGA5 on the ExoProfile chipIGSF8ITGA2MYOFACSL4ITGB3ITGA5FOLR1Linear Combination of IGSF8 & ITGA5
Genes (7): MYOF IGSF8 ITGA2 ITGB3 ACSL4 ITGA5 FOLR1
